Paper: PMC12621392 (part 2 of 3)
Source: Rummagene, which extracts columns of genes from supplementary tables. Genes are given as human symbols even where the study used another organism, and not in the table's order.

Column: 12864_2025_12212_MOESM2_ESM.xlsx-GSF-F_72h_2-up-regulated
Genes (574): MYADM, FGF10, ITPKC, NRP2, HSPB6, RWDD4, REEP4, DMD, SEMA3E, GEM, SLC38A11, AACS, PLTP, SCARA5, GALNT10, ABCA8, EIF3G, GLRX, ZNF469, MSANTD3-TMEFF1, LRCH2, MIGA1, SH3RF3, ZNF219, RNF24, C15orf61, STIM1, TMEM44, PAPSS1, FBLN1, TMEM179B, AOX1, CAT, UXS1, CFH, TCEAL3, B4GALT1, LAMA2, SQOR, CDR2, TGOLN2, DERL1, ADAM15, PIR, PLAT, COL8A1, B3GALT2, TMEM255B, MT2A, WNT2B, HIP1R, FNDC3A, RSPO2, WNT5A, C5AR1, PTN, CALU, PCYOX1, MT1E, P3H2, GCNT1, METRNL, ERMP1, KCNB1, ERCC6, HIGD1A, SOX13, KLF8, ERO1A, APOE, LOXL3, RPS6KA2, SYBU, DAPK1, AHR, KDELR3, CST3, ARHGAP29, ITGA4, GAS1, CHST10, P4HA3, ELF1, NID2, IGSF8, POPDC2, PRUNE2, HGF, PLXNB1, SFRP1, INTS8, CILP, BTD, PTPRQ, GGT5, CAV2, RPN2, FBN2, ST3GAL1, PLOD2, REPS2, PTK2B, KLF5, TMEM45A, PON2, HS6ST1, MOXD1, SSB, CTHRC1, P2RY1, GASK1B, PHETA1, SMPDL3A, SLC19A2, GFPT1, PSD4, RABGAP1, CAPS, SEC14L2, ADCY3, OGFRL1, ACTA2, NOTCH3, GALNT2, DCLK1, PRKD1, OTULINL, FOXN3, CREB3L2, ITPR2, THSD4, FEM1B, TACC1, KCNIP3, ABCC3, RPL36, TGFBR2, TTC39B, FAM107A, CCDC13, CGNL1, FIBIN, SYT1, CITED4, SPRY1, PLEKHA1, TFPI, RASL11A, DHCR7, AMMECR1, BBX, ADAMTS2, PPP3CA, BCL7A, GRIA1, ATP1A2, SAMHD1, TCEAL4, ALCAM, TMEM14A, GLUL, EOGT, PRSS12, TNFAIP8, ZFHX3, ACE, IL20RB, OXTR, ITPK1, NT5DC2, SUN2, ISL2, ANO6, SLC1A1, PRICKLE2, ATL1, COL4A1, CD302, PNMA1, SAV1, GSDME, ABCC4, PRPS2, COL3A1, CNIH1, ECPAS, ANG, NISCH, VCL, OMD, H6PD, KCNMA1, CNBP, MBNL2, RAPGEF3, APRT, NEXN, ENTPD6, KRT7, P4HB, ST6GALNAC3, GBE1, GCNT4, ANPEP, ANXA2, ADPRH, MRC2, GPR4, ABLIM1, STRADB, SETBP1, MYOCD, NAGS, PDLIM1, IDH1, NAMPT, C1RL, PLP2, S1PR1, STC2, TRAK2, REV3L, NRP1, MAML2, TNS3, SEL1L3, PNMA2, UAP1, MSI2, G0S2, MUC1, FOXO1, OSBPL9, NR2F2, SORT1, XYLT1, ARL6IP5, TNPO1, SLC44A2, STK24, RBPJ, STT3B, SNED1, AFAP1L1, A4GALT, TMEM237, MGST1, CUL7, PLXDC2, TOX, ECM2, TOR3A, SLC44A1, TWF2, ERGIC1, TCIM, ABLIM3, SEMA3B, KLF15, ITGB5, DNMBP, PTGS1, DSP, ARMC8, CTSB, BPI, PLEKHA5, DNAJB4, IPPK, TINF2, CDKL1, CHST3, NT5E, APOD, MYLK, ASH2L, CYP1B1, EEF2K, ARLN, HSPA5, MATN3, CLSTN1, GAS6, ANTXR1, LMO4, PSMD8, ABTB2, NAPEPLD, YEATS2, PLPP3, DERA, MFSD6, MTARC1, ASPN, SPART, SLC35A3, SLC39A7, ADCY6, FN1, LEPROTL1, OGN, REEP6, NEBL, IRS2, DKK1, NEO1, TCF12, FAM47E-STBD1, CD82, FGD4, PYGL, CUTC, SFT2D2, ASNS, ZHX3, USP33, SLC1A5, FLNB, ALDH1L2, SMPD1, MAN2B2, AP1M1, TSC22D3, CDC42EP3, APBB2, IMPA2, ADGRG6, ADAMTS1, SGMS2, ZDHHC3, GLB1, GPM6B, TIPE3, NTN4, CD99, KCNT2, SSTR1, F10, PDZRN3, MAP4K3, SLC7A11, MARCHF6, ZDHHC12, PABPC1L, TMEM109, SLC22A17, THBS1, IRAK3, CNN3, PPIC, SLC22A15, ADAMTS7, MBNL1, SMARCD2, PREX1, PRKAG2, DES, CHEK2, SEMA3C, SMCHD1, PPP1R12A, GK5, ENDOD1, TBC1D16, KDELR2, SIX2, CTSZ, FSTL3, ENO1, BAIAP2, PBXIP1, LONRF1, MOSMO, TMEM184C, PHLDB1, FTL, SURF4, TMEM39A, NR2F1, TCN2, CCDC51, RARRES1, PXDN, PACSIN2, PLPP5, ADRA1B, SGCD, PRR15, PCDH18, ASB13, TLR4, CASP4, CDC37L1, AOPEP, METAP1D, ID2, PDE1A, EIF1AX, TSPAN18, ATP1A1, PRDX4, CDH4, NPR3, MPZL1, GALNT15, THRB, SULF1, SGK1, IGFBP2, NIPAL3, LTBP1, CYB5R3, CERS6, COX17, SLC2A5, PRCP, CHST2, PCK2, ROR1, ENTPD1, PCGF5, B3GNT5, DDIT4, RPL12, RGCC, OLFML2B, CSRP1, NID1, WNT5B, EPDR1, LTBP4, ITGA5, MANSC1, TMEM64, THOC2, CDC14A, PEMT, AGPAT4, IGF2R, PLCL1, MOCOS, MTHFD2, SSX2IP, PDIA5, CCDC68, CACNB2, TRIM29, TRIM22, BCAP31, ETNK2, TM9SF2, ATG9A, SCARB1, PKDCC, DCN, COL7A1, IKZF2, EMC3, RNF38, MICAL1, SMC6, LGMN, LIN7A, SIDT2, CIART, ISLR, CLASP1, TM2D1, SPATS2L, NXN, ZDHHC9, DPY19L4, RGS2, ARHGAP18, MORF4L2, PRSS23, NEGR1, CRISPLD2, NABP1, MAOA, ACVRL1, COL12A1, FRAS1, MFGE8, TYRO3, CDC42SE2, TMED3, ADH1B, SLC1A4, RASD1, GOLGA8B, ELL2, KCNN2, PRX, NDC80, FKBP5, ENPP1, ASPA, SARAF, SRI, ABCA6, SPON2, ITGB3, PKD1L2, STON1, TSPAN31, FSTL1, SLC6A17, UGDH, IQSEC2, SPATA6, CHCHD7, MMP19, EIF2AK3, CTSC, EYA2, ACTG2, KDELR1, SEC62, SLC12A2, TMT1A, ITGA6, DOCK8, RGS11, AMFR, HLX, ANGPTL1, PENK, CBS, MATN2, NQO1, JAM3, ARRDC1, PAPLN, EHBP1, COL5A2, COL15A1, CEP126, COX20, PLEKHA2, TPRA1, ACKR3, KIF26B, LAMC1, RFLNB, FHDC1, LOX, SORBS1, TENM3, ERRFI1, PDGFD, FOSL2, ITPR1, ANKRD28, ENTPD4, DIO2, PIGK, HSD11B1, RBBP8, DTNA, HACD2, AZI2, STEAP4, SYNGR2, HNMT, GPR161, FAM20B, FBLN5, NIBAN1, RUNX2, PGM1, CACNA2D1, GSR, HPS5

Column: 12864_2025_12212_MOESM2_ESM.xlsx-GSF-F_72h_2-down-regulated
Genes (564): MAP2K3, PLEKHM2, PKIG, ARMH4, CTSK, TMEM119, PI4K2A, SLC7A14, SPHK1, PALLD, TBC1D8, PLPPR4, SH3PXD2A, BASP1, ZBTB2, CEMIP, DAPK2, SYNC, SPSB1, GPR176, ASCC3, ABCA5, TNIK, SACS, ARID5A, DGKZ, PLIN3, QPRT, NEDD4L, MRPS6, IRS1, EYA1, ZNF385A, MAP2K6, FAM86B1, SERPINB2, VSTM4, HMGA2, RB1CC1, S1PR3, TPP2, NCS1, PTPN13, TNS1, DUSP4, SNX18, DSTYK, FAM20A, LAMB1, HPSE2, FZD7, MAP3K20, CXCL12, ARID4A, NECTIN1, ANK1, GRIA3, SCRN1, LRRN4CL, TMEM35A, SH2D5, ANXA5, BCAS1, MAGI2, DRAM1, ZYX, RP2, PIP4K2A, AKAP6, SCARA3, BMP2, DNM1, KLHDC8B, TMEM132B, USP53, FEM1C, CD36, OGDH, ELFN2, ZNF281, ADAMTS14, SYNJ2, NATD1, GNAS, UACA, ADAMTS12, MVP, PAPOLA, SHROOM3, APP, OSBPL8, MXRA5, MMP2, CDK14, TRIM2, NRG1, SKIL, BMPER, STC1, EXOC6B, NYNRIN, WNK1, CTXN1, SAR1A, LACC1, HUNK, CLMP, ZNF618, POU2F2, SERPINB6, TCF7, CSDC2, SNX3, TRIM5, FST, MAPKBP1, PRELP, IGFBP4, TMOD1, VAT1, HMGA1, GDF1, CTSA, MED13L, OXSR1, JAK1, MAP3K7CL, SLC25A46, ABHD17C, ZNF521, PKM, TMEM123, EPB41L3, LFNG, DACT3, MAPK3, EFR3A, PLCB1, ATP1B3, HECTD1, SNTA1, WLS, ADCY4, AHNAK, DAB2, CNST, TNFRSF11B, CYBRD1, ARF6, IL20RA, MEIS2, MAP1A, CTNNAL1, CEP68, CHD3, FILIP1L, TACC2, FUT8, FGD6, FAM110B, RHOJ, ACP3, ALDH4A1, ACKR4, TPP1, SOCS2, OLFML1, DDX3X, STK17A, RARRES2, SEMA3D, STK17B, IL6R, GREM1, PTDSS1, STING1, TP53I3, BZW2, GPSM2, LATS2, TAGLN2, AP3M2, MAPK8IP1, HK1, PLCB3, CEP170, EXT1, ATP8B1, GPR153, COLGALT2, PCDHGC3, CDC6, MMP1, HSPA8, DENND10, PFKFB3, LPXN, VWF, TSC22D1, ITGA8, PAM, SLIT2, PRPS1, CHD4, DOCK1, PRC1, SERPINB7, S100A11, PTPN14, CALM2, APOL3, OLFML2A, SLC16A7, PLEKHM1, BACH1, ADCY9, VGLL3, SLC27A1, CARHSP1, SAMD4A, TANGO6, PAPSS2, RNF150, B4GALT5, LIMD1, PALM2AKAP2, TRAK1, SLC2A1, CTNNA1, FMOD, VDR, NTRK2, SPOCD1, STARD13, KIF13A, GXYLT2, VPS53, IL1R1, GALNT5, RNF20, SSC5D, GRIK2, MARCHF4, LRRC15, RGMB, MYO18A, SPRY2, EVA1A, GIT2, CABLES1, IL6ST, PAQR5, SEPTIN11, TMEM200A, LARP6, MYO10, AJUBA, ARID5B, FYCO1, MSN, PIK3IP1, GNG12, DOCK7, LRRC32, USP34, SMAD6, GREM2, IRF2BP2, AKR1C1, ARHGAP1, FBXL7, RABGEF1, GLCE, DAAM2, CNTN3, ITGB8, STXBP5, PIK3R2, NTAN1, WWC3, TRIM8, DOCK4, NLRP1, MAP3K5, CCDC50, ATP2B4, SRGAP1, TPBG, PKP4, FAM171B, LSAMP, ANP32A, SLC25A25, SNTB1, CSRP2, TBC1D1, NR4A3, AP2M1, FMN2, IGFBP3, RECK, GUCY1A2, AK4, MAP1LC3B, ENPP2, ENC1, YWHAZ, NDFIP2, SDCBP, ZFAND5, MEDAG, MMP27, ARHGAP17, RELN, RASSF8, EPB41, AMOTL1, SESN3, HDAC5, L1CAM, FER1L6, SOD3, NLGN1, SBSN, DGKA, INHBA, OAF, PLAU, DAB2IP, SCN8A, SLFN12, MYO1E, FRS2, VAT1L, HERC4, HDAC9, DHX9, PXK, LY96, CLIP4, ETHE1, MAP1B, RAB7A, ALDH9A1, BAALC, UBB, AP1S2, TNFRSF21, TGM2, JAM2, ANKRD13A, GNPTAB, GRB10, TMEM130, IL7R, ZFP36L1, KIF23, NREP, ASS1, NME2, ZFP91, TNFRSF19, RAPGEF6, CDH11, RGL1, DLC1, SYT7, MGAT5, DPYD, ARL4C, BMP2K, GCC2, SRSF10, PLCD3, CHDH, ADGRA2, PERP, COL13A1, CA12, CDK4, KANK1, SVIL, DSEL, SLC20A1, DDX6, TIMP3, SMARCA1, DPYSL3, MYO1D, SLC40A1, MAFF, FNIP1, CNTNAP1, YES1, DPP4, LRRC2, KRT19, DZIP1, C3, FOLR3, SETD7, NFATC4, PTK2, FHOD3, NEK7, CCDC93, GOLGA4, TP53INP2, LCNL1, MAPRE2, FGF13, EPB41L2, SYNE3, NR3C1, RCAN2, RGS3, CUL4B, RAB31, TP53I11, ESR1, NFASC, KIAA1671, CLTC, MAP4K4, PPIF, PINK1, C17orf100, ANO4, TTL, FMNL1, BDKRB1, CIT, PTEN, SNX30, BCR, AKAP12, EEIG1, MCF2L, AIF1L, SH3BGRL3, PITX1, AKR1C2, CASP1, RGS4, TMEM131L, HERC3, NR1D2, TGFBR3, DYNC1H1, LRRC75A, FBXO34, OSBPL1A, OMG, OPTN, ZDHHC2, CNIH3, MFAP4, AKR1C3, NOAZFP, SNX9, VPS13B, ATP13A3, TSPAN10, PTGS2, ARMCX3, EREG, NTF3, SNX29, LUM, AHRR, EIF4G2, SLC6A6, CDCP1, RAB30, PRNP, CENPF, LOXL1, CORO1C, EML1, LY6K, ZHX2, IGFBP5, RND3, ACO1, FABP3, COL6A3, SLC1A3, HIP1, C1orf198, DNAJC13, E2F3, SIPA1L1, SEPTIN9, CKS2, CA5B, MAP4, IPO5, WNT2, UTP25, SLC9A7, KDM3B, ABHD5, RAB3B, ST7, ITGA7, NHS, UNC13B, KRTAP1-5, EMP1, SLC16A2, CLIC1, ANKH, HK2, MTURN, TUFT1, MTMR3, CPM, SYNE1, MEIS1, XPC, ARHGAP21, PABPC1, CLDN11, PTPRK, CDK19, TRERF1, UBE2L3, DPY19L1, BMERB1, DIPK2A, WDR26, LRIG1, COL27A1, NARS2, AFF1, DNAJB5, ITPKB, TRMT2B, OSBPL3, WWTR1, SHROOM4, CBX5, ENTPD7, FGF5, FXYD1, NPTX1, NDRG1, C10orf105, MAMLD1, ADORA1, KCNQ5, PDGFRA, TOP2A, GPD2, SELENBP1, ZNF589, TMEM158, STX3, PGRMC1, F2R, LITAF, PLA2G4A, STK32B, TGFB3

Column: 12864_2025_12212_MOESM2_ESM.xlsx-GSF-S_48h_1-Unnamed_0
Genes (771): LCNL1, CALU, LY96, GRIA1, SNED1, GPR176, DKK1, CILP, UACA, KRTAP1-5, FNDC3A, SMURF2, KCNMB4, TEAD3, PRKG1, ELFN2, CBLB, CCDC68, ANPEP, SETBP1, BACH1, MATN2, TMEM123, PRPS1, DUSP14, ARHGAP17, RASL10B, OAF, PAG1, PKDCC, PEMT, CDKN2B, B3GALT2, FZD7, CD82, EHBP1, ANXA3, ANKRD1, TM9SF1, IFIT1, CLASP1, ENPP1, VWF, ANXA2, DKK3, ZNF521, ITSN1, LOXL1, SLC2A1, COL7A1, KDM2A, MYH9, CLDN11, ZBED3, WNT5B, SEMA6A, EMP2, RNF24, BASP1, RPS6KA2, IL6ST, RUNX1, SLC38A11, GALNT2, GCNT4, NRG1, COL5A2, ARID5A, PLPP5, CASP1, COL6A3, SPATA13, CORIN, CDK4, RASL11A, SESN3, PAPSS2, SLC27A1, BDNF, MYO10, EPDR1, ADAMTS2, SYBU, SLC40A1, SPRY1, MSN, MORF4L2, OPTN, NEDD4L, INHBB, SOD3, ABCA6, PLEKHA1, NR2F1, KCNIP3, SPART, COPS8, OGN, CAVIN3, CHD3, RHOQ, ZNF703, CDC37L1, SPIRE1, MSANTD3, POU2F2, GNPNAT1, FMNL3, MAP2, MAP1B, ZHX1, HSP90AA1, ADAMTS1, TP53I3, SYNJ2, TRIM2, NMNAT2, F2RL1, ROR1, XYLT1, WLS, MAP3K5, RALA, IGFBP4, PXYLP1, ADGRB2, ANXA6, FAM107A, PSD3, TMEM109, ARHGAP1, ITPR2, STEAP4, CNIH3, NTM, PRCP, ARID4A, ARMC8, GULP1, PACSIN2, ANTXR1, TNPO1, ZNF469, DNAJB4, ACVRL1, SNTB1, GUCY1A2, CLMP, RASEF, PRNP, FAH, PNPLA3, ELL2, LIPA, PHLDA2, CTNNA1, FLOT2, JAK1, ADRA1B, C1GALT1, MAB21L1, TRIM22, SLC75A1, STIM1, CEMIP2, PCDH18, PLXNB1, GRIA3, NISCH, PHLDB1, ABLIM3, PLP2, PSMD8, PALLD, RCAN2, MYLIP, ATP1A1, ETNK2, TMEM35A, PPL, NREP, DOCK10, PLPP3, SAV1, PTPRO, KIRREL3, TMEM200A, LMNA, SQOR, TCEAL4, ARRDC1, EPAS1, ACKR4, SDC1, TMEM132B, SOCS5, CABLES1, GNPTAB, ADCY4, HDAC9, GLUL, PRELP, LGALS1, TUBA1A, ISL2, CHD9, TMEM204, SVIL, TGFBR1, MARCHF4, EFS, ZDHHC9, GCNT1, FGD4, KIF26B, HYCC1, OSBPL3, IRS2, PLEKHM1, PUS1, GPRC5A, DRAM1, ATP13A3, DPP4, CPE, ARID5B, RASD1, ITPR3, USP53, SETD7, CRISPLD2, COL27A1, ESYT1, CCDC80, F10, MFAP4, SYNE3, HK1, FAM20B, DUSP4, TOR1AIP1, SYPL2, PLAT, HGF, STING1, MACF1, SPEG, HUNK, CACHD1, ALDH1A1, ELF1, TYRO3, GTF2I, ATL1, CD302, PPARA, FRMD4A, SMIM14, ITGA5, HAND2, MPZL1, IGFBP5, PIK3CD, WDFY1, AOX1, CNOT12, SEMA3C, MFGE8, STK24, PLTP, KRT19, ERLEC1, FGF13, OMD, GBP3, CIT, SPHK1, FLG, SH3BGRL3, MAP4K4, MFSD6, ITGB5, KBTBD11, AP2M1, DUSP3, DSTYK, IFIT3, DAB2, SEC14L1, SH2D5, AHR, LGMN, RAF1, CEP170, IRAK3, ATP1B1, IQGAP1, DCLK1, SUMO3, CAPG, ADARB1, GPER1, CACNB2, HAS2, BANP, PRICKLE2, UTP25, TMEM184C, FLII, NLGN3, SLC39A7, TFPI, IRAG1, KLF15, MMP19, NHSL3, PCDHGC3, ADCY3, SORT1, ZNF816, NOMO2, HSPB6, LPIN3, PEA15, TINF2, NEDD4, SSTR1, MRPS24, DPY19L4, PRSS12, GATAD2A, DEK, ASPN, HMG20A, ARHGAP6, SYNGR2, COL3A1, CUTA, LAPTM4A, CNBP, NRP1, ARHGAP22, L1CAM, TPRA1, CNST, CD9, KANK1, NFASC, ZDHHC12, VEGFC, RABGAP1, TMT1A, COTL1, SEPTIN9, KIF17, TGOLN2, TMEM266, LAMA3, PTPRQ, FN1, MFAP2, EPG5, BMPER, AJUBA, PDZRN3, HEBP1, GFPT2, DTYMK, MAP4, DAPK2, LIMCH1, TMEM130, MET, ZDHHC3, LIMD1, ASPH, MAP3K20, PPP1R15A, PIK3C2A, CAP2, TUBB3, TRIM8, P3H2, TWIST1, C10orf105, MAOA, TBC1D2B, ZNF506, PDCD1LG2, PXK, IRS1, SNN, AJAP1, PLIN2, LMBRD1, WBP11, CHD6, TUBG1, LFNG, EXOC6B, COL12A1, FLNC, VGLL3, SSB, LAMA4, AEBP1, MGLL, CAPN2, DNM1, RGCC, SARAF, SMCHD1, PKIG, CSDC2, KTN1, IFNGR2, KRTAP2-3, TCIM, PINK1, SOCS2, NID1, STEAP3, NFATC4, PCDH7, FLNB, RAB3B, PTPRK, PGPEP1, PI4K2A, TACC1, PAPLN, TPBG, SPDL1, FNDC3B, KCNB1, SACS, EPB41L3, CTSC, NRXN3, LTK, DAB2IP, NFATC3, PTPN14, TGFBI, CTTN, SAMHD1, OLFML2A, ERRFI1, RHOJ, SLC36A1, RNASE4, SFT2D2, SEC14L2, PDIA5, PKP3, LGR5, GAS1, CALD1, NIBAN2, PDGFRA, TMEM154, CREB3L2, IRAK1, S1PR3, BOK, TLE4, RBBP8, SPOCD1, CSRP2, RPN2, MANSC1, LBH, SSX2IP, ARL4C, KIAA0930, BAALC, COL13A1, LCLAT1, APBB1IP, EREG, NEK7, CEMIP, EVA1A, B3GNT5, DIO2, ATP1B3, PSG4, PLEKHM2, MAMLD1, OLFML2B, NEXN, COPRS, QPRT, EOGT, KIAA1549L, PTDSS1, OSBPL1A, GASK1B, PKP4, DOCK1, STON1, PRDM8, PCBP3, PRSS23, CHD4, RGMB, LPAR1, HACD2, C15orf61, PTGS1, DSEL, TMEM45A, PKM, SLC16A2, YIF1B, INKA2, ARF6, MAP3K7CL, HMGA1, TRAK2, APBA1, IL20RB, BBX, UQCRC1, SLC2A10, MAP7D1, PCYOX1, SERPINB7, TCN2, TCEAL1, ZHX3, TNS3, IPO5, COL4A5, CLIP2, EMILIN3, TRIM29, H2AJ, WASF3, ITPK1, FAM167A, FAM180A, TGFBR2, ADAM15, SNX18, PERP, COL8A1, SLC39A11, EIF2AK4, CHDH, B4GALT1, CERS6, ERCC6, RUSC2, SLC30A4, ELK3, HERC1, HERC4, MAP6, FAT4, STXBP6, ATP1A2, CORO1C, DIAPH2, MYO1D, NES, RND3, MYO1B, GJA1, ENPP2, TMTC1, DYRK2, MRGPRF, FKBP5, LACC1, PXN, AHRR, SQSTM1, SORBS1, UGDH, LTBP4, CAVIN1, PTGFR, FUT8, KDELR3, TMEM47, TCEAL3, CRABP2, RANGAP1, CD36, AFAP1, DCN, STT3B, ZDHHC8, S1PR1, ADGRG6, SYNC, ITGA4, FMOD, IL6R, FGF5, POPDC2, SYNM, SLC44A1, ARHGEF6, MTHFD2, SH3RF3, SLC12A2, AKR1B1, SLC1A4, DPYSL3, LDLRAD3, ATP2B4, JAM2, FTH1, SAMD4A, ENTPD7, ALDH6A1, EXT1, GABBR2, ST3GAL1, FGF2, ETHE1, CPXM2, PAK1, MYOCD, SMARCD2, PHTF2, TIPARP, SLC7A14, WNT5A, SLC19A2, SCARA3, ENTPD4, GATA2, IMPA2, OSR1, RAB32, FIBIN, SLC8A1, PLCL1, MT2A, MBNL2, TMSB10, IER5, STK32B, GFPT1, NR3C1, ENO2, COL1A2, PDGFD, THBS1, PIK3R2, MGP, APOD, ENC1, KIFC3, ANKRD13A, TTYH3, PLSCR4, MXRA5, PRR15, CHST2, VDR, PLEKHA2, CARHSP1, LRRN4CL, CDC42EP3, JKAMP, MVP, LAMC1, APCDD1L, CHST3, HACL2, NRP2, VASN, RTN4, TNFRSF21, RABL6, WWC3, CAV2, TNFRSF12A, OTULINL, MYOF, STK17A, MMP2, SIX1, ZBTB7B, MRPS6, MMP1, SH2D4A, NLRP1, ADH1B, PLPP1, PDE1A, TRAM1, SUN1, CDC50B, RNF38, VAT1, FBLN1, ERBIN, NT5E, HK2, VAT1L, SIDT2, LOXL4, TMEM64, EFR3A, SIX2, LIMA1, MAP2K3, GSN, TRAPPC11, ZNF219, RPS6KA4, SNX9, CYP1B1, CMIP, ZYX, ECM2, SULF1, CDKL1, SYT1, BMP2K, VSTM4, PIK3IP1, SLC1A5, SLC45A1, LITAF, ATP8B1, GRB10, SLC2A6, PDLIM1, CDK5RAP2, TBC1D16, CDCP1, SEMA3A, DNAJA1, TSC22D2, ARLN, IQCJ-SCHIP1, APPL2, MYO18A, TSC22D3, SUN2, HSPA1A, HS6ST1, PPP3CA, PIK3R1, SLC20A1, AOPEP, NID2, IFIT2, ARL6IP5, SLC35A3, FDX2, SLC9A7, TRAK1, SLC41A1, ITPR1, TMEM131L, PGRMC1, ARHGEF40, TRHDE, RXRA, CHST11, REV3L, TENM3, CFL2, ADAMTS3

Column: 12864_2025_12212_MOESM2_ESM.xlsx-GSF-S_48h_2-up-regulated
Genes (379): ITSN1, ATP1A1, MBNL2, SPDL1, TCN2, CREB3L2, B3GALT2, SYPL2, NRP1, TMT1A, APOD, FAH, BBX, LMBRD1, TCIM, RASL10B, SEMA3C, CCDC80, ISL2, ZNF816, PSMD8, CD302, KDELR3, IER5, SMCHD1, ERCC6, NLGN3, RBBP8, ALDH1A1, ENPP1, RABGAP1, ZBTB7B, SLC44A1, CNBP, PRSS23, POPDC2, GFPT2, FAM107A, PDLIM1, SLC1A5, TYRO3, MPZL1, CDC37L1, NRP2, ETNK2, CHST3, ZDHHC3, TENM3, ANPEP, ADAMTS2, KIF26B, COPS8, ZDHHC9, MGP, RPN2, LDLRAD3, ST3GAL1, SLC2A10, TM9SF1, DKK3, LGMN, TMTC1, EOGT, STIM1, ATL1, ZNF469, PRICKLE2, TCEAL4, IRS2, JKAMP, SAV1, B3GNT5, SQOR, ATP1B1, MYOCD, SEMA6A, ADH1B, HAND2, RAF1, ERLEC1, TBC1D16, ADAMTS1, MAP2, LAPTM4A, ADCY3, SLC1A4, SYT1, PAPLN, RASD1, SETBP1, ITGA4, MTHFD2, GCNT1, AOPEP, SIX1, GALNT2, TNPO1, RPS6KA2, KBTBD11, TRAK2, SLC41A1, PIK3R1, ZBED3, WNT5A, HGF, NEXN, ADARB1, TFPI, CILP, CDK5RAP2, UQCRC1, TOR1AIP1, HACD2, PRR15, TMEM45A, ARLN, PAG1, CAV2, ZNF506, STEAP4, TACC1, CLASP1, FKBP5, TGFBR2, OMD, ARMC8, TRAM1, PLSCR4, OTULINL, PHLDB1, EMILIN3, PCYOX1, PLXNB1, HS6ST1, LGR5, CBLB, OLFML2B, DCN, UGDH, WBP11, SH3RF3, PPARA, MAOA, FNDC3B, PKDCC, YIF1B, FGD4, PCDH7, INKA2, SLC30A4, TMEM204, HSPB6, ERRFI1, ERBIN, EPDR1, FAM20B, F10, CALD1, OGN, ANTXR1, ROR1, RASL11A, LTK, IMPA2, PEMT, MFAP2, TMEM64, PACSIN2, IL20RB, SLC45A1, SNED1, ADGRG6, ELF1, PLEKHA2, XYLT1, PRCP, GASK1B, ZDHHC8, EHBP1, PLP2, CHD6, DCLK1, SSB, NMNAT2, MMP19, DPY19L4, RNF24, ZDHHC12, P3H2, NT5E, TGOLN2, HACL2, MANSC1, SULF1, NISCH, ENTPD4, CPE, CYP1B1, KCNB1, C15orf61, SPART, TCEAL1, PCBP3, CCDC68, GNPNAT1, SMIM14, GLUL, GFPT1, RGCC, FNDC3A, GAS1, IFNGR2, ITPK1, MATN2, CHST2, LOXL4, SLC39A7, DNAJB4, COL1A2, GCNT4, KLF15, PLPP5, PDE1A, ATP1A2, KCNIP3, NFATC3, TINF2, FLNB, TMEM266, CDC42EP3, CD82, ITPR2, REV3L, CDC50B, TRIM29, ARRDC1, SFT2D2, CACNB2, DIO2, SUN2, ITGA5, ABCA6, NID1, CRISPLD2, SYBU, ITGB5, ADAM15, TMEM109, COL7A1, CRABP2, CHD9, TCEAL3, ECM2, PDZRN3, SIDT2, CTSC, ALDH6A1, ARHGAP6, STT3B, ARL6IP5, SLC12A2, CORIN, SPRY1, VASN, PRKG1, KCNMB4, PLPP1, PCDH18, CHST11, SLC35A3, MFGE8, PXYLP1, PDGFD, PPP3CA, SLC39A11, CACHD1, PRSS12, CDKL1, PLPP3, DKK1, TIPARP, SSX2IP, SARAF, PLTP, ASPN, GRIA1, STON1, WNT5B, SEC14L2, TNS3, ABLIM3, EFS, TGFBI, ANKRD1, SSTR1, ZHX1, LAMA3, STK24, GULP1, DIAPH2, TSC22D3, IRAG1, S1PR1, ACVRL1, LPIN3, PLAT, LBH, BDNF, TRIM22, PTGFR, SYNM, TRAPPC11, FBLN1, HMG20A, ARHGEF6, LPAR1, ITPR1, FAT4, SLC75A1, MFSD6, LIMCH1, COL8A1, SYNGR2, PLCL1, ANXA2, AHR, IRAK3, COL3A1, NID2, NR2F1, NOMO2, MT2A, ZNF219, TMEM184C, SORT1, SORBS1, PTGS1, LAMA4, TPRA1, B4GALT1, CALU, COL12A1, CERS6, COL5A2, PTPRO, MET, THBS1, SLC19A2, PTPRQ, PPL, ELK3, MORF4L2, COL4A5, SMARCD2, SLC38A11, H2AJ, LTBP4, MYLIP, FIBIN, LAMC1, RNASE4, RNF38, ELL2, EMP2, ZHX3, AOX1, FN1, ADRA1B, PLIN2, PLEKHA1, SIX2, FAM167A, PDIA5, NRXN3, KTN1, SAMHD1, APPL2, PIK3C2A, LCLAT1

Column: 12864_2025_12212_MOESM2_ESM.xlsx-GSF-S_48h_2-down-regulated
Genes (392): ATP1B3, L1CAM, ARHGAP17, SNTB1, SPIRE1, DUSP3, HMGA1, MMP2, RAB3B, MSN, COPRS, FLOT2, SEPTIN9, SLC8A1, DSEL, HDAC9, SNN, MAP2K3, PKIG, BOK, UTP25, TBC1D2B, NES, ADGRB2, RCAN2, MYH9, PALLD, STEAP3, RHOQ, DPYSL3, HEBP1, LIMD1, FZD7, WWC3, MSANTD3, TGFBR1, F2RL1, DAB2, PKM, ATP2B4, SUN1, AFAP1, STK17A, PCDHGC3, OSBPL3, SH2D4A, SNX18, OPTN, PRNP, KIAA1549L, TUBG1, MRPS6, PSD3, CAP2, CUTA, PRELP, CLMP, FDX2, RUSC2, CNST, GTF2I, LOXL1, WASF3, SAMD4A, LACC1, ARHGAP22, AKR1B1, DNM1, DUSP14, CARHSP1, IGFBP4, TLE4, SOD3, SYNC, STK32B, TEAD3, MGLL, ENPP2, JAK1, STING1, APBB1IP, LMNA, ENC1, MYO1B, MAB21L1, SQSTM1, ATP13A3, IFIT2, ELFN2, KRT19, BMPER, IRAK1, MAP3K20, SPOCD1, NEDD4L, CEMIP2, PTPRK, RABL6, RXRA, SERPINB7, FLII, HSP90AA1, SVIL, CFL2, GPR176, CEP170, VAT1L, VGLL3, KRTAP1-5, POU2F2, EVA1A, CDK4, RALA, WDFY1, CPXM2, PKP4, PLEKHM2, KANK1, HERC4, GPER1, SLC27A1, IQCJ-SCHIP1, IPO5, GBP3, ANKRD13A, NREP, CASP1, VDR, FMOD, PERP, PTPN14, CSDC2, SYNJ2, ADAMTS3, SPHK1, ESYT1, SMURF2, NHSL3, PIK3IP1, NLRP1, CLIP2, TMEM154, SEC14L1, SLC9A7, LITAF, IRS1, TWIST1, APBA1, DTYMK, EXT1, PTDSS1, HERC1, CD9, TMEM123, NEDD4, PIK3R2, AJUBA, SOCS2, CDCP1, MACF1, GNPTAB, ADCY4, INHBB, JAM2, ARHGAP1, BAALC, SLC2A1, FLG, PKP3, TRIM8, TMEM200A, ARF6, DYRK2, EPG5, GRIA3, IL6R, SETD7, MXRA5, IQGAP1, APCDD1L, IFIT1, CAPG, IFIT3, ARID5B, SCARA3, RUNX1, GATAD2A, PPP1R15A, SDC1, EIF2AK4, ANXA3, PAPSS2, NFATC4, SH3BGRL3, LY96, AP2M1, S1PR3, PGPEP1, ETHE1, ITPR3, TMEM47, SLC2A6, PRPS1, FGF2, NR3C1, ARID5A, C10orf105, USP53, AEBP1, COL27A1, KDM2A, DOCK10, C1GALT1, PGRMC1, SLC36A1, DAPK2, PEA15, VSTM4, COTL1, PHTF2, DEK, VWF, LIMA1, VEGFC, KIF17, PSG4, CMIP, FRMD4A, TMEM35A, PIK3CD, ANXA6, CORO1C, PRDM8, SESN3, HUNK, VAT1, RND3, TNFRSF12A, RHOJ, FLNC, SLC40A1, MVP, TMEM132B, TSC22D2, CHDH, ASPH, RTN4, LCNL1, STXBP6, IGFBP5, LRRN4CL, MAP4K4, FUT8, MAP1B, SEMA3A, PDGFRA, BMP2K, DAB2IP, SUMO3, ENTPD7, UACA, PXN, FGF5, FAM180A, PINK1, MAP4, DNAJA1, NRG1, DOCK1, CHD3, ATP8B1, TUBA1A, CAVIN1, OLFML2A, MAP7D1, ACKR4, KIFC3, RASEF, OSR1, DPP4, IL6ST, SLC20A1, SH2D5, ARL4C, GATA2, KIAA0930, PDCD1LG2, CLDN11, GPRC5A, SOCS5, NEK7, LIPA, EXOC6B, KRTAP2-3, CEMIP, MRGPRF, DRAM1, LGALS1, GUCY1A2, PHLDA2, BASP1, TPBG, MAMLD1, RPS6KA4, TMSB10, HK2, CAVIN3, CAPN2, COL13A1, MARCHF4, RGMB, HK1, MYOF, MYO18A, WLS, GSN, BANP, PI4K2A, CNIH3, PLEKHM1, PXK, RANGAP1, EREG, CSRP2, MRPS24, CIT, KIRREL3, TMEM131L, NIBAN2, MAP3K7CL, CNOT12, EFR3A, CD36, NTM, QPRT, SLC7A14, GRB10, OSBPL1A, MAP6, CABLES1, ZNF521, TRAK1, ZNF703, RAB32, MMP1, SPATA13, TMEM130, EPAS1, FGF13, HSPA1A, TRHDE, MFAP4, TTYH3, DUSP4, ZYX, HYCC1, CTNNA1, HAS2, GJA1, TP53I3, AHRR, GABBR2, TUBB3, COL6A3, MAP3K5, MYO10, ENO2, LFNG, SPEG, ARHGEF40, PUS1, ARID4A, OAF, FMNL3, SLC16A2, SACS, TRIM2, CTTN, CHD4, SNX9, SYNE3, FTH1, NFASC, PNPLA3, EPB41L3, CDKN2B, BACH1, DSTYK, TNFRSF21, MYO1D, AJAP1, PAK1

Column: 12864_2025_12212_MOESM2_ESM.xlsx-GSF-S_72h_1-Unnamed_0
Genes (880): SPDL1, PALM2AKAP2, SELENOK, TMEM178A, SLC16A2, CHDH, YAP1, BACH1, PRNP, PLPP3, FST, COL8A1, ADCY6, HSP90AA1, LPIN3, ANXA5, CLIP2, CUTA, TSC22D2, ATP8B1, MTCL1, FLNC, AOX1, LOXL2, AR, GCNT1, FABP3, LDAF1, STK40, IRAK3, HLX, PERP, NT5E, ITPK1, VAC14, NCKAP5, WASHC2C, SPART, SPOCD1, ABLIM3, EVA1A, NTM, APP, UAP1L1, FKBP10, SEMA3B, SDC1, DPP4, LAMB2, DNAJC25-GNG10, AJUBA, IKBKB, TBC1D19, ZFHX3, CLIC1, MUC1, LMNA, MICAL1, ARL6IP5, LRRN4CL, PDIA5, FNDC3B, ENPP1, FN1, ZFP36L1, HERC4, RAB32, GLIPR1, FRMD4A, HSPB6, TGFBR2, CCDC68, HUNK, HADHA, CHD6, RASSF3, CAPZB, RNF24, NID2, MT2A, ABCA8, COL12A1, PTPRQ, PEMT, RNF11, SYNC, PGRMC1, B3GNT5, PTDSS1, CSTF2T, PKP4, CSRP2, CABLES1, TIPARP, IFITM3, DNAJC13, EIF4E3, DSEL, HMOX1, WNK4, CDC42EP3, A4GALT, COTL1, TGOLN2, RAB3B, USP53, MFSD6, SH3RF3, TMEM63B, NOTCH3, HSPA1A, AK4, ACKR4, EYA2, EPDR1, MAGI1, ALDH1L2, DTWD1, COL27A1, PAPSS2, STEAP4, SMARCD3, CDK14, LACC1, KRTAP1-5, FDPS, CLEC2B, FBN2, RAPGEF3, EHD3, DNM1, TNFRSF21, TRAF5, CHD3, AP3D1, RBM24, HYCC1, DCLK1, NHSL3, ITGA5, MIF, CAT, FAM110B, COL5A2, ARHGAP31, SULF1, LAMC1, CCDC80, TMTC2, ITGB5, SUCLG2, REV3L, DNAJB6, NEDD4L, ADCY3, LZTS2, IL6ST, HK1, EHD4, PHLDB1, GALNT2, JAM2, LRRC32, ALDOC, SH3BP5, DYNC1LI1, TMEM47, WLS, SHMT1, NES, ARHGEF40, DYRK2, TYRO3, MEGF6, UGDH, DOCK7, LOXL4, KCNMB4, NR3C1, FNDC3A, COL3A1, ANPEP, SLC2A1, ATXN7L2, LIN7A, RAB31, ARL4C, RTN4RL1, KIF17, MAP3K20, BMP2K, EPB41L3, FAM171B, MSN, PLCD3, KIDINS220, OSR1, SQOR, GABRE, HMGN1, STON1, COL7A1, DAB2IP, ADAMTS1, PSMD8, FGF7, PDGFRB, BAALC, ITPR3, FGF5, MMP1, APBB2, STING1, RASSF8, HLA-B, RNH1, RTN4, TCTA, NR1D2, ISL2, LAMA3, GAB2, CEP126, MRPS6, GPR176, S100A11, SERPINB7, IRAK1, LPAR1, BMP1, CCND3, TMEM184C, PCDH18, PYCR1, IQGAP1, PLCE1, PKM, SATB1, LCLAT1, MVP, FAH, KIRREL3, SUN1, COL5A1, CERS6, NATD1, PPP2R1A, ARID5A, BPGM, SYNM, RGS11, PDCD1LG2, CNBP, IPO5, LMAN1, CDCP1, ATP7A, PAPLN, SYPL2, B4GALT1, C11orf96, CDH13, MAN1A1, SUN2, LAMA4, MGP, USP54, PANK3, ESYT1, ECPAS, ASPN, PIK3CD, F10, ZNF521, PTPRO, IFITM1, ACVRL1, CTSC, SLC45A1, VGLL4, ADD3, TSC22D3, ETS1, DSTYK, CD63, ANTXR1, WBP11, SLC40A1, LIMCH1, ACP5, GBA1, CLMP, ACTC1, PPP3CA, ATP1A2, NRP2, GFPT1, NREP, PIGV, ADARB1, PDLIM1, CDC37L1, NRP1, CRYAB, ADAM15, CELSR3, MMP19, MXRA5, PDZRN3, TMEM200A, RAB7A, SNN, FIBIN, TENM3, PTGFR, CRISPLD2, FAM107A, MAMLD1, TNFRSF19, CPE, PLTP, VEGFC, PTPN14, VWF, NABP1, CSDC2, HK2, TFRC, GSE1, ITPKB, OLFML2A, ZBED3, PLEC, SBSPON, EREG, FBLN1, CACHD1, POU2F2, PIK3R2, MFGE8, VAT1, APOL3, GPER1, GCNT4, LTBP4, VGLL3, TMEM50A, SNX29, ATP13A3, SLC1A3, HACD2, UXS1, RNF167, VSTM4, ATP6V0D1, FZD7, CYP1B1, AP2M1, KCNIP3, ADAMTS2, SOD3, NTF3, RPS6KA3, ATP2B4, CSTB, SAV1, KRT19, PTGS1, MYOCD, KIFC3, PLAT, CDK4, ADAMTS9, CTTN, SIDT2, CILP, TPGS2, IGFBP4, TOR4A, WNT5B, ROBO2, TNIP1, PRKG1, SEC14L2, PRSS23, ELFN2, NRG1, HDAC9, TPBG, ITGA7, CHST3, PLPPR4, GPR37, POSTN, PAFAH1B3, TGFBR1, CHD9, IGFBP5, S1PR3, EMILIN3, MGLL, AHR, MBNL1, KIF26B, CRABP2, SLC35A3, IFIT2, ATP1A1, S1PR1, SAMD4A, RARG, GNS, ZBTB38, CNN1, ROR1, PTEN, ADGRB2, TCN2, MRPS24, NLRP1, SNED1, HAS2, STK24, ALDH3A1, GNPDA1, ATP1B3, RHOB, SLC12A2, ENTPD6, ELF1, RALA, GNG12, ADGRG6, KCND3, EXT1, LCNL1, TPM4, ACO1, LAYN, MYOF, DENND10, HAND2, TMT1A, CD82, SLC44A1, PAM, CEMIP, ADAMTS3, CD302, SORBS1, FTH1, SH3BGRL3, HS6ST1, AKR1C3, TTYH3, SRRM2, WNT2, INHBB, MYO1D, CORIN, RASEF, ADGRA2, OMD, FAM76B, ARHGAP29, GABARAP, PIK3IP1, AGTR1, GPRC5B, SPP1, FLNB, NISCH, C15orf61, NR2F1, TLK1, PRCP, WDFY1, HDAC5, ENTPD4, AMPD2, PIK3C2A, GLUL, MORF4L2, DRAM1, ABI3BP, SNX9, AEBP1, CAP2, PXYLP1, MFAP2, SH2D5, CTNS, LITAF, ZDHHC8, WDR26, ASAH1, LOXL1, CNTN3, NFATC4, ARHGDIB, SPTBN1, SIRPA, PTPN13, GAS1, RTF2, FGF13, PYROXD2, KANK1, HEBP1, LTBP3, IRS2, APRT, RCN3, NLGN3, RND3, PXK, MAN2B2, LGALS1, CCT3, LEPR, SHC1, OSBPL3, TPST2, ABCA5, SCARA3, SSX2IP, THBS1, NDRG1, MANSC1, PLP2, DNAJB4, VDR, SOCS5, ADORA1, ATP1B1, GPRC5A, SYNPO2, DOCK10, CHST11, ENTPD7, LBH, PCDHGC3, SIX2, SSB, ENPP2, C10orf105, NFASC, GALNT10, HIF1A, AP1S2, SNTB1, PACSIN2, RCAN1, SMARCD2, ARHGAP18, MAP2K6, TMEM130, ZNF446, ATP10D, SNX3, TCEAL1, VASN, CHST2, SDCBP, CYBRD1, FIG4, APCDD1L, FAM167A, CTSK, MAP4K3, MRC2, TP53I3, FMNL3, CORO1C, GALNT5, ALDH1A1, SSTR1, COL6A3, SVEP1, DUSP14, SEMA3A, SLC38A1, PXDN, SLC27A1, IL17RB, TET3, KIAA0930, JAK1, APBB1IP, DPYSL3, DNMBP, RCAN2, LRRC2, MRGPRF, TMEM64, DKK1, CPXM2, MAP2K3, IKZF2, HGF, SLC38A11, AKR1B1, DEK, HLA-C, MYO1B, CAMK2D, GNPNAT1, DUSP3, GABBR2, FOXF1, THSD4, IFIT3, IRS1, HSPB7, SPHK1, IMPA2, CARHSP1, MARCHF5, CREB3L2, IFIT1, PLCL1, TUBA1A, DKK2, SRC, SERPINB2, L1CAM, RXRA, SLC1A5, TANC1, BBX, CILK1, PATL1, NDFIP2, HNRNPUL2, RGMB, ITGB4, PAG1, PLEKHM2, SOCS2, TMEM102, SAMHD1, CAV2, SPEG, NDUFAF3, NPC2, STIM1, TCEAL4, PPIA, KLF15, BMPER, SEMA3C, PCDH7, FLG, MYLIP, SQSTM1, IL20RB, PTGDS, NR2F2, DMKN, FNIP2, ABCC3, DENND3, APOD, GRIA1, ARL4D, EPAS1, LAMTOR1, ANGPTL1, RRAGC, RFX2, P3H2, DIPK1A, CD36, BST1, CPEB1, KIAA1549L, ERMP1, RGCC, CCDC92, TRIM8, POFUT2, RHOQ, FSTL3, SYNGR2, AHRR, FGD4, TRIM2, ETNK2, GNPTAB, ATP6V1C1, MBNL2, PKDCC, BCL7A, TGFBI, KBTBD11, ANXA6, TMEM109, ERCC6, SMIM14, SLC1A4, RARRES2, PKIG, SYTL2, GLS, DSTN, PTPRK, YEATS2, MAP3K7CL, COL11A1, ZNF106, NEGR1, OGN, S100A4, SYNJ2, RAB3IL1, ISG15, PINK1, ASNS, MAP2, RRP36, ARF6, ABHD17C, TRAK1, TMEM131L, CTNNA1, FAM20B, LIPA, PRELP, SLC25A3, FOLR3, MGAT4B, CLDN11, OPTN, GREM1, FARP1, ERRFI1, RPS6KA2, LGR5, RGS2, GSN, SETD7, DOCK1, TMEM45A, BOK, TBX2, CNOT12, RHOJ, ZYX, MTHFD2, SNCAIP, MYO1E, PON2, STRA6, HSPA8, PLEKHO1, PRSS12, BMP4, ARID5B, TOM1L2, C1QTNF5, LPXN, INPP5F, RABGAP1, ACVR1, RSU1, ZHX3, SCARB1, PRPS1, PDE4DIP, SEPTIN9, SYT1, PTPRM, ENC1, BASP1, PLPP5, NDRG4, MFAP4, HSPB8, TSPAN10, SPRY4, LDLRAD4, ANKRD13A, GPR107, TNS3, DAB2, LIMA1, ITGB3, MAOA, ARHGAP17, CELF2, LRCH2, LMO4, PDGFRA, XYLT1, RUNX1, RELL2, ARHGEF6, SPRY1, PRR15, OTULINL, MALL, SLC17A9, GSTO1, ADH1B, SLC39A8, TNS2, TNFAIP6, MYH9, GALC, IFI16, LIMD1, TNPO1, WNT5A, HSD17B14, IER5, EFR3A, GRIA3, ABLIM1, KCNB1, C1orf198, ATG101, CA12, QPRT, PLXNB1, TMEM132B, TMEM123, RAB33A, MMP2, TNFSF18, GRB10, CNST, LEPROT, SLC8A1, PDGFD, ALDH18A1, CFL2, KLHL21, NEXN, NID1, PDE1A, ZDHHC2, NCS1, MARK3, COL4A5, CCDC50, NPTX1, B3GALT2, VAT1L, DAPK2, MSANTD3, CYB561D1, FKBP5, PALLD, UBASH3B, AIDA, ARRDC1, AKAP6, ADPRH, GASK1B, HMGA1, MARCHF4, EHBP1, ITGA1, SNX18, AOPEP, SNX8, CPED1, PEA15, MET, BMP2, HS1BP3, KDELR3, ANXA2, NEK7, CARMIL1, LUM, ELL2, LONRF2, ECM2, TOX
